Paper: PMC5967125
Gene lists read by software from the paper's tables and supplementary files (Rummagene). Names were converted to human gene symbols, whatever the organism studied; row order is not kept.

Column: fpls-09-00666.nxml--MEROPS
Caption: Table **1**  Plant viral proteasesS30C6C4C3S39UnclassifiedC21C42C23C36A11A2A3
Genes (7): C3, C4A, C6, CDK5RAP1, FAU, NUCLEOLIN, TBL1XR1
